Paper: PMC12520984
Gene lists read by software from the paper's tables and supplementary files (Rummagene). Names were converted to human gene symbols, whatever the organism studied; row order is not kept.

Column: 44161_2025_711_MOESM2_ESM.xlsx-Supplementary_Table_6-List_of_primary_antibodies
Genes (8): AIF1 CD44 CD68 FLT4 HTATIP2 ITGB1 LYVE1 PECAM1
